Source: Rummagene, which extracts columns of genes from supplementary tables. Genes are given as human symbols even where the study used another organism, and not in the table's order.

Genes (8): LPA, PCSK9, LIPG, MAU2, LIPC, TM6SF2, ZPR1, GCKR
Column: Table_1.DOCX-3-Gene

Paper: PMC12834780
